Paper: PMC11926980
Gene lists read by software from the paper's tables and supplementary files (Rummagene). Names were converted to human gene symbols, whatever the organism studied; row order is not kept.

Column: bbaf110.nxml-Table_3-Gene_ID
Genes (6): SPSB1, PTPN22, PRXL2B, PLEKHG5, RBP7, FRRS1
